Source: Rummagene, which extracts columns of genes from supplementary tables. Genes are given as human symbols even where the study used another organism, and not in the table's order.

Genes (18): GPI, ETF1, DNAJB14, CCDC86, PSME4, CCT6A, HSPA4L, EIF2AK2, TM2D1, FKBP5, SUN1, SENP6, FOXO3, ARFGEF1, SLU7, IFI6, EHHADH, HSPA12B
Column: KRNB_18_1954380.nxml--Gene_sym
Caption: Of these, 65, 26, and 33 were located in introns, intergenic, and 3′-UTRs, respectively (**Table 1**)  Genes harbouring DESs in the pig skeletal muscleFOXO3SENP6CCDC86ETF1SUN1CCT6APSME4EIF2AK2ARFGEF1GPIIFI6TM2D1FKBP5HSPA4LDNAJB14EHHADHSLU7HSPA12B

Paper: PMC8677025
